Paper: PMC11192384
Gene lists read by software from the paper's tables and supplementary files (Rummagene). Names were converted to human gene symbols, whatever the organism studied; row order is not kept.

Column: pgen.1011310.s015.xlsx-S4_Appendix-Unnamed_1
Genes (201): MUL1, EXTL3, BRAT1, SGK1, DAB2, SMARCA2, RBBP7, DCBLD2, SESN2, DCSTAMP, SLC44A4, CFL1, TCHP, RICTOR, COMMD5, CYBA, CTH, PRR5, RTN4, BST2, ERBB2, MT3, SLIT2, HPN, HYAL2, KRT17, DERL2, FXN, CDC42, AHSG, CDA, MLST8, WNT11, SMARCA4, ARMC12, SLC9A1, BMPR2, EXOSC4, CRK, SOX17, PTK2B, PSRC1, SMAD7, HEMK2, ACVR1B, SH3BP4, PSMD10, SLC25A33, NCOA3, MSX1, OSGIN2, CIRBP, FHL1, IP6K2, YAP1, GDF2, MTPN, MAP2K5, MFSD2A, SPHK1, RPTOR, SERTAD3, SDCBP, WT1, HNF4A, ADIPOR2, ZMAT3, PTK2, MTOR, TRO, SLIT3, TSPYL2, AGT, RB1, EXOSC2, CGREF1, SFN, PPARD, PPARG, CDKN1A, CNTF, CDKN1B, HBEGF, NPPB, NDUFA13, CYP27B1, TRIM32, USP47, ZC3H12D, ADIPOR1, ADAM10, GAS1, EXOSC9, RHOA, BDKRB1, HRG, NAIF1, GREM1, CXCL16, INHBA, GDF9, SERTAD1, NPPA, KDM2B, AVPR1A, EIF4G1, DCUN1D3, CD38, ENPP1, GNG4, EP300, MMP14, CDKN2A, ACVRL1, FRZB, SUPV3L1, UTS2R, DNPH1, TGFBR1, UCN, FOXK1, SESN1, BCL6, PML, AKT1, DDX49, PRDM11, KLHL22, CAPRIN2, ENO1, OSGIN1, ADAM15, AVP, CGRRF1, EGFR, FLT4, ADAM17, CDKN2D, BBC3, BCL2, SMAD4, RERG, NF2, LGI1, HYAL1, TEAD1, PPP1R9B, AKAP6, PPT1, CRLF3, CIB1, DAB2IP, CRYAB, DACT3, TNK1, NME6, CCAR2, TGFB2, FBP1, INO80, ACSL4, IL9, EAF2, CRYAA, NDUFS3, DNAJB2, CDKN2C, SERTAD2, DNAJC2, CDKN2AIP, RRAD, TAF9B, GJA1, BRCA1, VGLL4, IL9R, SFRP1, EI24, F2, PRDM4, BMP10, PTPRJ, SFRP2, ST7L, NGF, TP53, NRG1, TRIM40, TMEM196, SPHK2, IGF1, DDX3X, STK11, NCBP1, MYL2, EIF4G2, SMAD3, TGFB1, SERPINE2, CCDC85B, MAPKAP1
